Gene lists read by software from the paper's tables and supplementary files (Rummagene). Names were converted to human gene symbols, whatever the organism studied; row order is not kept.

Genes (6): DISC1, MAP7D2, PIK3R3, PTPRB, SLC1A7, TRAF3IP3
Column: 12920_2020_865_MOESM1_ESM.xlsx-Sheet1-Gene
Caption: susceptibility genes of GD in the three-generation family, including MAP7D2(c. 452C > T: p. A**1**)  Additional file 1. Gene function analysis

Paper: PMC7874465
